Paper: PMC12819031
Gene lists read by software from the paper's tables and supplementary files (Rummagene). Names were converted to human gene symbols, whatever the organism studied; row order is not kept.

Column: main.nxml-Table_2-Genes
Genes (7): MECOM, AKAP13, LSAMP, TAFA1, NUBPL, NAALADL2, SYT1
